Source: Rummagene, which extracts columns of genes from supplementary tables. Genes are given as human symbols even where the study used another organism, and not in the table's order.

Genes (5): G6PC2, GCK, TCF7L2, DGKB, ADCY5
Column: 125_2023_6054_MOESM1_ESM.pdf-0-Gene

Paper: PMC10789835
